Source: Rummagene, which extracts columns of genes from supplementary tables. Genes are given as human symbols even where the study used another organism, and not in the table's order.

Genes (7): C3, C6, C2, PLAC8, C12orf57, C7, C4A
Column: polymers-14-01522.nxml--Weights_g
Caption: The sizes used (lengths), as well as the percentages by weight, are established in **Table 5**  Sizes, proportions and amount of fiber per 2500 g of plaster6.25C2C3C4C6C7C8C10C11C12C14C15C16

Paper: PMC9027060
